Paper: PMC8549347 (part 2 of 7)
Source: Rummagene, which extracts columns of genes from supplementary tables. Genes are given as human symbols even where the study used another organism, and not in the table's order.

Column: 12859_2021_4412_MOESM3_ESM.xlsx-Main_intact-A2M
Genes (1599): A4GALT AASS ABCA1 ABCA6 ABCC4 ABCG2 ABHD17C ABHD3 ABHD5 ABL1 ABLIM1 ABTB2 ABTB3 ACACB ACKR3 ACO1 ACOT1 ACOT13 ACOT7 ACOX1 ACP2 ACP5 ACSL3 ACSL4 ACSM3 ACTB ACYP2 ADAM12 ADAM17 ADAM23 ADAM28 ADAMTS17 ADAMTS2 ADAP1 ADCY3 ADCY9 ADGRB3 ADGRE2 ADGRG5 ADGRV1 ADIPOR2 ADTRP AFDN AFF3 AGPAT4 AGPAT5 AGRP AHNAK AHR AIFM1 AK5 AKAP12 AKAP6 AKR1B1 AKR1C1 AKR1C2 AKR1C3 AKR1D1 ALAS1 ALCAM ALDH1A1 ALDH1A2 ALDH2 ALG13 ALG9 ALK ALOX15B ALOX5AP AMIGO2 AMOTL1 AMPD3 AMPH ANGPTL4 ANK2 ANK3 ANKH ANKRD22 ANKRD26 ANKRD28 ANKRD55 ANLN ANOS1 ANXA1 ANXA2 AOC3 AP1B1 AP1S3 APBA2 APBB2 APIP APLP1 APOBEC3A APOBEC3C APOC1 APOE APOL2 AQP3 AR ARAP2 AREG ARHGAP10 ARHGAP24 ARHGAP31 ARHGAP32 ARHGEF28 ARL4D ARMC8 ARRDC4 ARSG ARSI ASF1B ASGR1 ASPM ASTL ATAD1 ATAD2 ATF3 ATF6 ATF7IP2 ATOSA ATP1B1 ATP1B3 ATP2B4 ATP2C1 ATP6V0D2 AURKA AURKB AUTS2 AVEN AVPI1 AXDND1 AXL AZI2 B3GALNT2 BAALC BACH2 BAG3 BAIAP2 BANK1 BASP1 BATF BBLN BCAR3 BCAS2 BCAT1 BCL11B BCL2 BCL2A1 BCL2L11 BCL7A BCR BEST1 BEX1 BEX3 BFSP2 BHLHE41 BICDL1 BIRC3 BIRC5 BIRC7 BLK BLOC1S2 BLVRB BMP6 BNC2 BORCS5 BRAT1 BRCA2 BRI3 BRIP1 BSG BTG2 BUB1B C10orf90 C12orf75 C16orf54 C1QA C1QB C1QC C1QTNF1 C1orf21 C2 C5AR2 C8B C9 CA12 CA2 CA8 CABLES1 CADM1 CADPS2 CALB1 CALM3 CAMK1D CAMK2D CAMK4 CAMP CAPG CARD11 CARMIL1 CASS4 CAVIN2 CAVIN3 CBFA2T3 CBLB CCDC138 CCDC144A CCDC18 CCDC181 CCDC30 CCDC80 CCDC83 CCDC88A CCL13 CCL18 CCL2 CCL20 CCL21 CCL22 CCL23 CCL3 CCL4 CCL4L2 CCL5 CCL7 CCNA2 CCNB1 CCNB2 CCND1 CCND2 CCSER1 CD109 CD14 CD163 CD177 CD1A CD1B CD1E CD2 CD207 CD22 CD226 CD247 CD274 CD28 CD2AP CD300E CD36 CD3D CD3E CD3G CD59 CD6 CD63 CD69 CD7 CD70 CD74 CD79B CD80 CD83 CD84 CD86 CD8A CD9 CDA CDC14A CDC20 CDC25C CDC42BPB CDCA3 CDCA5 CDCA8 CDCP1 CDH20 CDH23 CDK1 CDK6 CDKN2A CDKN2C CDKN3 CDT1 CEACAM8 CEBPD CEMIP CEMIP2 CENPA CENPE CENPF CENPK CENPM CENPO CENPP CENPU CENPW CEP128 CEP44 CEP55 CEP78 CERS4 CERS6 CFAP161 CFAP251 CFD CHAF1A CHCHD10 CHCHD6 CHDH CHI3L1 CHIT1 CHKA CHN1 CHN2 CHRM3 CHST15 CHSY1 CIRSR CIT CITED2 CKAP2L CKB CKS1B CKS2 CLCN3 CLDN12 CLEC10A CLEC11A CLEC17A CLEC1A CLEC2D CLEC4E CLEC4F CLEC5A CLIC2 CLIC3 CLIC4 CLIP2 CLMB CLNK CLSPN CLU CMC1 CMSS1 CMTM8 CNOT6L CNR1 COL19A1 COL1A1 COL1A2 COL23A1 COL4A2 COL6A1 COL6A2 COLEC12 COMT CORO2A COXFA4L3 CPE CPM CPVL CRABP2 CRADD CREB5 CREG1 CRIM1 CRIP1 CRIP2 CRISPLD2 CRYAB CRYBG1 CRYM CSF1 CSF2 CSF2RA CSGALNACT1 CST3 CST6 CST7 CSTA CSTB CTAG2 CTH CTLA4 CTNNAL1 CTSA CTSB CTSC CTSG CTSK CTSL CTSW CTSZ CTTN CTTNBP2NL CXADR CXCL1 CXCL13 CXCL2 CXCL5 CXCL8 CXCL9 CXCR3 CYP1B1 CYP20A1 CYP27A1 CYP7B1 CYSLTR2 CYTH3 DAAM2 DAB2 DACH1 DAPK2 DAPP1 DBF4B DBI DBT DCN DDHD1 DDIT3 DDX60L DEFB1 DENND4C DENND5A DEPP1 DGKH DHRS3 DHRS9 DHX33 DHX34 DIAPH3 DIP2C DIXDC1 DLC1 DNAAF1 DNAH2 DNAH5 DNAH6 DNAJA1 DNAJA4 DNAJB1 DNAJB4 DNAJC5B DNASE2 DNASE2B DNM1 DNMBP DOCK11 DOCK3 DOCK4 DOK7 DOP1B DPF3 DPP4 DPYS DPYSL3 DRAM1 DSCAML1 DST DTL DTNA DTX1 DTYMK DUSP16 DUSP4 DUSP6 DUT DYSF E2F1 E2F8 EBF1 EBI3 ECE1 EDA EDARADD EEIG1 EEPD1 EFNA5 EGLN1 EGR1 EGR2 EIF2AK3 EIF4A3 ELANE ELOVL7 EML6 EMP1 EMP2 ENOX1 ENPP2 ENPP3 ENTPD7 EPAS1 EPB41L1 EPB41L2 EPB41L4A EPB41L5 EPHB1 EPHX2 EPN2 EPS8 EPSTI1 EREG ERN1 ERO1B ERRFI1 ESCO2 ESR2 ETS1 ETV3 ETV7 EVL EXT1 EZH2 F11 F13A1 F3 FABP3 FABP4 FABP5 FADS1 FADS2 FAIM FAM110B FAM111B FAM117B FAM13A FAM168A FAM20C FAM3B FAM89A FARP1 FARP2 FBLIM1 FBN1 FBP1 FBXL2 FBXO32 FBXO45 FCAR FCER1A FCER2 FCGBP FCGR1A FCGR2B FCGR3A FCHO1 FCHO2 FCHSD2 FCN1 FDFT1 FDX1 FER FGD2 FGD4 FGD5 FGF10 FGF13 FGF18 FGFBP2 FGFR1 FGL2 FHIP1A FHIP2A FHIT FHL1 FILIP1L FLNB FLT1 FLT3 FLVCR2 FMN1 FMNL2 FN1 FNDC3A FNIP2 FOLR1 FOLR3 FOXK2 FOXO1 FPR2 FRMD4A FRY FSTL3 FTH1 FTL FUCA1 FXR2 FYN G0S2 GAB1 GADD45A GADD45B GAL GALM GAPDH GART GAS2L3 GAS7 GATA3 GBE1 GBP1 GBP3 GBP5 GCH1 GCHFR GCLC GCLM GCNT2 GCSAM GDA GDF11 GDF15 GEM GFOD1 GGH GINS2 GIPC1 GJB2 GK GLCCI1 GLDC GLIS3 GLRX GLT1D1 GLUD1 GLUL GM2A GNAO1 GNG11 GNG2 GNG4 GNG7 GNLY GOLIM4 GOLM1 GPA33 GPAT3 GPC4 GPC5 GPC6 GPD1 GPR137B GPR141 GPR183 GPRC5A GPX3 GRAMD1B GRAMD2B GRB10 GRIP2 GRK5 GRN GSN GSTO2 GTF2IRD1 GTSE1 GYS1 GZMA GZMB HAMP HAUS2 HAUS6 HBA1 HBB HBEGF HCK HDAC9 HEATR5B HECTD1 HELB HERC5 HERPUD1 HES1 HES4 HEXB HEY1 HIP1 HIVEP1 HIVEP2 HK2 HLA-DMB HLA-DPA1 HLA-DPB1 HLA-DQA1 HLA-DQB1 HLA-DQB2 HLA-DRA HLA-DRB1 HLA-DRB5 HMG20B HMGA1 HMGB2 HMGB3 HMGCS1 HMGN2 HMMR HMOX1 HNF1A HOMER1 HOMER2 HOPX HOXA3 HP HPGDS HRH1 HRK HS3ST2 HS3ST3B1 HSD11B1 HSD3B7 HSF2BP HSH2D HSP90AA1 HSP90B1 HSPA1A HSPA5 HSPB1 HSPD1 HSPG2 HSPH1 HTRA1 HTRA4 HYCC1 ICA1 ICOS ID2 ID3 IDH1 IDO1 IER2 IER3 IER5 IFI27 IFI44L IFIT1 IFIT2 IFIT3 IFITM2 IFITM3 IFNG IFNLR1 IFRD1 IFT122 IGF1R IGF2BP2 IGF2BP3 IGFBP2 IGFBP6 IGLL5 IGSF6 IHO1 IKZF2 IKZF3 IL10 IL12RB1 IL12RB2 IL15 IL17RB IL18R1 IL1A IL1B IL1R1 IL1R2 IL1RAP IL1RN IL21R IL32 IL33R IL6 IL7R INPP5A INPP5F INSIG1 INSR INTS6 IQCN IQGAP3 IRAG2 IRAK2 IRF4 IRF8 ISG15 ITGA6 ITGA7 ITGAD ITGB1BP1 ITGB3 ITGB4 ITGB5 ITGB8 ITK ITM2A ITM2C ITPKB JADE3 JAKMIP2 JAML JARID2 JCHAIN JMY JSRP1 JUN KANK1 KAZN KCNA2 KCNAB1 KCNE1 KCNIP1 KCNJ15 KCNJ2 KCNMA1 KDM2B KEL KHDRBS3 KIF14 KIF16B KIF18A KIF18B KIF20A KIF26B KIR2DL4 KIR3DL1 KLF12 KLHDC8B KLHL14 KLHL15 KLHL25 KLHL29 KLHL6 KLK4 KLRC1 KLRC2 KLRD1 KLRG1 KNL1 KPNA2 KRT17 KRT5 KSR1 KYNU LAIR2 LAMB1 LAPTM4B LARGE1 LDHB LDHC LDLR LDLRAD4 LEF1 LGALS1 LGALS2 LGALS3 LGALS3BP LGMN LGR4 LIF LILRB4 LIMA1 LINGO2 LMCD1 LMNA LONRF3 LPAR1 LPAR3 LPL LRCH1 LRIG1 LRPAP1 LRRC23 LRRK2 LSAMP LSP1 LTA4H LTB LTC4S LY6E LYPD3 LYVE1 LYZ MACC1 MAD2L1 MAEL MAFB MALT1 MAML3 MANF MAOB MAP3K13 MAP3K7CL MAP4K4 MAP7D2 MAPRE2 MARCKS MARCKSL1 MAST4 MATK MB21D2 MCC MCEMP1 MCF2L2 MCM7 MCTP2 MDK MDM2 ME1 MED12L MEF2C MELK MERTK MET MFHAS1 MGAM MGAT3 MGLL MGST1 MGST3 MIS18BP1 MITF MKI67 MLKL MLPH MME MMP1 MMP10 MMP12 MMP2 MMP7 MMP9 MN1 MND1 MNDA MOB1B MOB3B MPC2 MPZL3 MRC1 MREG MRPS33 MRPS6 MS4A1 MS4A4A MS4A5 MSLN MSMO1 MSR1 MT1E MT1F MT1G MT1H MT1M MT1X MT2A MTBP MTO1 MTSS1 MTUS2 MUCL1 MX1 MXD3 MYB MYBL1 MYBL2 MYC MYL6B MYL9 MYLIP MYO1D MYO1E MYO6 MYOF NAALAD2 NAF1 NAMPT NARS2 NAV1 NAV2 NCALD NCAM1 NCAM2 NCAPH NCEH1 NCF1 NCKAP5 NCKAP5L NCS1 NDC80 NDP NDRG1 NDUFS3 NEBL NEDD4L NEDD9 NEFL NEK1 NEK2 NELFCD NELL2 NET1 NFAM1 NFATC2 NFE2L3 NFIA NFKB1 NFKBIA NFKBID NHSL1 NID1 NKD1 NKG7 NKX3-1 NLRP3 NMB NNMT NOP10 NPAS2 NPHP4 NPHS1 NR1H3 NR4A1 NR4A3 NRIP1 NRN1 NRP1 NRP2 NRXN3 NTRK2 NUF2 NUPR1 NUSAP1 OAS1 OASL OFD1 OPN3 OPRK1 ORAI1 OSBPL10 OSBPL11 OSBPL1A OSBPL3 OSBPL8 OSM OTUD1 P2RX1 P2RX7 P2RY14 P2RY8 P3H2 P4HA1 PADI2 PADI4 PAG1 PAK1 PALD1 PALLD PAM PAPLN PAPOLG PAPSS2 PAQR5 PARP16 PARP8 PAX5 PC PCBP3 PCDH9 PCED1B PCNA PCSK1N PCSK5 PDE3B PDE4D PDE7B PDGFC PDK1 PDK4 PDLIM1 PDLIM4 PEBP1 PEBP4 PELI1 PFAS PFKFB3 PGAP1 PGM1 PHGDH PHLDA1 PHLDA2 PHLDA3 PHLDB2 PHTF1 PID1 PIF1 PIK3CG PIM2 PIMREG PKD2L1 PKP2 PLA2G4A PLA2G7 PLAC8 PLAC9 PLAU PLBD1 PLCB1 PLCG2 PLD3 PLEK PLEKHA5 PLEKHG1 PLEKHG2 PLEKHO1 PLIN2 PLK1 PLOD2 PLPP1 PLPP3 PLSCR2 PLTP PLXNA2 PLXNC1 PMAIP1 PMP2 PMP22 POLB POLDIP3 POLE2 POLG2 POLR1F PON2 POSTN POU2AF1 PPA1 PPARG PPBP PPIC PPP1R13B PPP1R14A PPP1R14C PPP1R16B PPP2R2B PPP2R3A PRAG1 PRC1 PRDM1 PRDX1 PRDX4 PRF1 PRIMPOL PRKAR2B PRKCA PRKCG PRKX PRMT9 PROC PROCR PRPS2 PRPSAP2 PRR11 PRR16 PRSS21 PRSS3 PRXL2A PSAP PSAT1 PSD3 PSME4 PSTPIP2 PTGDS PTGS2 PTMS PTP4A3 PTPN13 PTPN22 PTPRM PTPRS PTTG1 PTX3 PUS10 PVALB PVR QRICH2 RAB11FIP1 RAB13 RAB3A RAB3IL1 RAB7A RAB7B RAD51 RAD51AP1 RALA RALGPS2 RAMP1 RANBP2 RAP1GAP2 RAPGEF2 RAPGEF5 RAPH1 RASAL2 RASGRP3 RASSF8 RBFOX3 RBP4 RCAN2 RDX RECK REEP3 RETN RETREG1 RFTN1 RFX2 RGL1 RGPD1 RGS1 RGS12 RGS13 RGS16 RGS2 RGS20 RHCG RHEX RHOB RHOC RHOH RIGI RIN2 RIPOR2 RMDN3 RMND1 RNASE1 RNASE2 RNASE6 RND3 RNF122 RNF125 RNF144B RNF175 RNF19B RNLS ROCK2 RPS23 RRAS2 RRM2 RRP12 RSAD2 RSPO3 RTN1 RUBCN RUBCNL RUNX2 RUNX3 RUVBL2 RYR2 S100A10 S100A11 S100A13 S100A16 S100A8 S100A9 S100B S100P SAMD12 SAMD3 SAMD4A SARNP SASH1 SCARB1 SCCPDH SCD SCG5 SCGB1A1 SCGB3A1 SCIN SDC2 SDC4 SDF2L1 SDK1 SDK2 SEC11C SECTM1 SEL1L3 SEMA3C SEMA4A SERPINA1 SERPINB10 SERPINB2 SERPINB5 SERPINB9 SERPINE1 SERPINF1 SERPING1 SERPINH1 SESN2 SFMBT1 SFTPA1 SFTPA2 SFTPC SGCD SGIP1 SGK1 SGMS2 SGPP1 SH3BP4 SH3PXD2A SH3PXD2B SH3RF3 SHOX2 SHROOM3 SIGLEC10 SIK2 SIPA1L3 SKAP1 SLA2 SLAMF1 SLAMF7 SLC10A1 SLC12A2 SLC12A8 SLC16A1 SLC16A10 SLC16A6 SLC19A2 SLC19A3 SLC1A3 SLC20A1 SLC22A23 SLC25A18 SLC25A37 SLC25A44 SLC27A4 SLC2A1 SLC2A3 SLC31A1 SLC38A1 SLC41A2 SLC47A1 SLC48A1 SLC71A2 SLC7A11 SLC7A8 SLC8A1 SLC8A2 SLC9A1 SLC9A7 SLCO5A1 SMAD3 SMC2 SMOX SMPDL3A SMPDL3B SNAI1 SNAP23 SNAPC1 SNED1 SNRNP25 SNTB1 SNX10 SNX2 SNX9 SOD2 SORBS1 SORT1 SOX4 SOX5 SPAG4 SPARC SPATS2L SPC24 SPC25 SPDYA SPECC1 SPOCD1 SPOCK1 SPOCK2 SPON2 SPP1 SPRED1 SPRY1 SPSB1 SPSB2 SPTBN1 SPTBN4 SPTLC3 SQSTM1 SRGAP1 SRGAP2B SRSF12 SSBP2 SSBP3 ST3GAL6 ST6GAL1 ST6GALNAC3 ST8SIA4 STAC STARD13 STAT4 STEAP1 STK38L STMN1 STOM STON1 STON2 STRBP STX3 STXBP2 SUGCT SULF2 SULT1C2 SV2B SVIL SYAP1 SYCP2L SYNGR1 SYNJ2 SYTL2 SYTL3 TACSTD2 TAF4B TANC2 TATDN1 TBC1D2 TBC1D4 TBC1D8 TBC1D9 TBCEL TBX20 TC2N TCEAL9 TCF19 TCF4 TCF7L2 TCL1A TCOF1 TCTN3 TDO2 TDRD3 TDRD6 TEC TENM4 TENT4B TENT5A TENT5C TESK2 TEX14 TFCP2L1 TFDP2 TFF2 TFPI TFRC TGFB2 TGFBI TGM2 THADA THBD THBS1 THEMIS THRB TIAM1 TIGIT TIMP1 TIMP3 TINAGL1 TJP1 TJP2 TK1 TKTL1 TLE1 TLR4 TMC5 TMEM106C TMEM131L TMEM176A TMEM176B TMEM184C TMEM232 TMEM51 TMEM52B TMSB4X TMT1B TMTC2 TMX4 TNF TNFAIP6 TNFRSF10B TNFRSF10D TNFRSF13B TNFRSF18 TNFRSF21 TNFRSF8 TNFRSF9 TNFSF10 TNFSF14 TNFSF8 TNIK TNIP3 TNNI2 TNNT1 TNS3 TOB1 TOMM40 TOP2A TOX TOX2 TPD52 TPM2 TPPP3 TPST1 TPX2 TRAF1 TRAF3IP3 TREM1 TREM2 TRERF1 TRHDE TRIM69 TRIM72 TROAP TSHZ2 TSPAN15 TSPAN4 TSPO TSPYL2 TTC28 TTC39B TTYH2 TUBA1A TUBB TULP2 TVP23A TXK TXLNB TXN TXNDC11 TXNDC16 TXNDC5 UAP1 UBASH3B UBE2C UBE2T UBTD2 UCHL1 UCK2 UGCG USP13 USP2 USP36 USP37 USP53 USP54 USP6NL USPL1 UST UTP6 UVRAG VAMP5 VAT1 VAV2 VAX2 VCAM1 VCAN VCL VDR VGLL3 VIL1 VIM VIPR2 VSIG4 VSNL1 WDFY4 WDR59 WDR74 WIPI2 WWOX XCL1 XCL2 XYLT1 YBX1 YES1 YWHAH ZBTB16 ZBTB2 ZBTB44 ZBTB46 ZBTB7C ZC3H12C ZC3H3 ZC3HAV1 ZEB1 ZFAND2A ZFX ZFY ZFYVE16 ZNF10 ZNF331 ZNF608 ZNF704 ZNF804A ZNF891 ZNRF1 ZWINT

Column: 12859_2021_4412_MOESM3_ESM.xlsx-MAST-A2M
Genes (1719): A4GALT AASS ABCA1 ABCA6 ABCB5 ABCC4 ABCG2 ABHD17C ABHD3 ABHD5 ABL1 ABLIM1 ABTB2 ABTB3 ACACB ACKR3 ACO1 ACOT1 ACOT13 ACOT7 ACOX1 ACP2 ACP5 ACSL3 ACSL4 ACSM3 ACTB ACYP2 ADAM12 ADAM17 ADAM28 ADAMTS17 ADAMTS2 ADAMTS6 ADAP1 ADCY3 ADCY9 ADGRB3 ADGRE2 ADGRG5 ADGRV1 ADIPOR2 ADTRP AFDN AFF3 AGPAT4 AGPAT5 AGRP AHNAK AHR AIFM1 AK4 AK5 AK8 AKAP12 AKAP6 AKR1B1 AKR1C1 AKR1C2 AKR1C3 AKR1D1 ALAS1 ALCAM ALDH1A1 ALDH1A2 ALDH2 ALG13 ALG9 ALK ALOX15B ALOX5AP ALPL AMIGO2 AMOTL1 AMPD3 AMPH ANGPTL4 ANK2 ANK3 ANKH ANKRD22 ANKRD26 ANKRD28 ANKRD55 ANLN ANO5 ANOS1 ANXA1 ANXA2 AOC3 AP1B1 AP1S3 APBA2 APBB2 APIP APLP1 APOBEC3A APOBEC3C APOC1 APOE APOL2 AQP3 AR ARAP2 AREG ARG2 ARHGAP10 ARHGAP24 ARHGAP31 ARHGAP32 ARHGAP42 ARHGEF28 ARL4D ARMC8 ARRDC4 ARSG ARSI ASF1B ASGR1 ASPM ASTL ATAD1 ATAD2 ATF3 ATF6 ATF7IP2 ATOSA ATP1B1 ATP1B3 ATP2B4 ATP2C1 ATP6V0D2 AURKA AURKB AUTS2 AVEN AVPI1 AXL AZI2 AZU1 B3GALNT2 BAALC BACH2 BAG3 BAIAP2 BAMBI BANK1 BASP1 BATF BBLN BBS5 BCAR3 BCAS2 BCAT1 BCL11A BCL11B BCL2 BCL2A1 BCL2L11 BCL7A BCR BEST1 BEX1 BEX3 BFSP2 BHLHE41 BICDL1 BIRC3 BIRC5 BIRC7 BLK BLOC1S2 BLVRB BMP6 BNC2 BORCS5 BRAT1 BRCA2 BRI3 BRIP1 BSG BTG2 BUB1B C10orf90 C12orf75 C16orf54 C1QA C1QB C1QC C1QTNF1 C1orf21 C2 C5AR2 C8B C9 CA12 CA2 CA5A CABLES1 CACNG2 CADM1 CADPS2 CALB1 CALM3 CAMK1D CAMK2D CAMK4 CAMP CAPG CARD11 CARMIL1 CASS4 CAVIN2 CAVIN3 CBFA2T3 CBLB CCDC138 CCDC144A CCDC18 CCDC181 CCDC30 CCDC80 CCDC83 CCDC88A CCL13 CCL18 CCL2 CCL20 CCL21 CCL22 CCL23 CCL3 CCL4 CCL4L2 CCL5 CCL7 CCNA2 CCNB1 CCNB2 CCND1 CCND2 CCSAP CCSER1 CD109 CD14 CD163 CD177 CD1A CD1B CD1E CD207 CD22 CD226 CD247 CD274 CD28 CD2AP CD300E CD36 CD3D CD3E CD3G CD59 CD6 CD63 CD69 CD7 CD70 CD74 CD79B CD80 CD83 CD84 CD86 CD8A CD9 CD96 CDA CDC14A CDC20 CDC25C CDC42BPB CDC42EP4 CDCA3 CDCA8 CDCP1 CDH1 CDH20 CDH23 CDK1 CDK6 CDKN2A CDKN2C CDKN3 CDT1 CEACAM8 CEBPD CECR2 CEMIP CEMIP2 CENPA CENPE CENPF CENPK CENPM CENPO CENPP CENPU CENPW CEP128 CEP44 CEP55 CEP78 CERS4 CERS6 CFAP161 CFAP251 CFD CGAS CHAF1A CHCHD10 CHCHD6 CHDH CHI3L1 CHIT1 CHKA CHN1 CHN2 CHRM3 CHST15 CHSY1 CHSY3 CIRSR CIT CITED2 CKAP2L CKB CKS1B CKS2 CLBA1 CLCN3 CLDN12 CLEC10A CLEC11A CLEC17A CLEC1A CLEC2D CLEC4E CLEC4F CLEC5A CLIC2 CLIC3 CLIC4 CLIP2 CLMB CLNK CLSPN CLU CMC1 CMSS1 CMTM8 CNKSR3 CNOT6L COBLL1 COL19A1 COL1A1 COL1A2 COL23A1 COL4A2 COL6A1 COL6A2 COL6A3 COLEC12 COLGALT2 COMT CORO2A COXFA4L3 CPE CPM CPVL CRABP2 CRADD CREB5 CREG1 CRIM1 CRIP1 CRIP2 CRISPLD2 CRYAB CRYBG1 CRYM CSF1 CSF2 CSF2RA CSGALNACT1 CST3 CST6 CST7 CSTA CSTB CTAG2 CTC1 CTH CTLA4 CTNNAL1 CTSA CTSB CTSC CTSG CTSK CTSL CTSW CTSZ CTTN CTTNBP2NL CXADR CXCL1 CXCL13 CXCL2 CXCL5 CXCL8 CXCL9 CXCR3 CYB5A CYP1B1 CYP20A1 CYP27A1 CYP7B1 CYSLTR2 CYTH3 DAAM2 DAB2 DAB2IP DACH1 DAPK2 DAPP1 DBF4B DBI DBT DCLRE1B DCN DDHD1 DDIT3 DDX60L DEFB1 DENND4C DENND5A DEPDC1B DEPP1 DESI2 DGKH DHRS3 DHRS9 DHX33 DHX34 DIAPH3 DIP2C DIXDC1 DLC1 DLGAP5 DMC1 DNAAF1 DNAH2 DNAH5 DNAH6 DNAJA1 DNAJA4 DNAJB1 DNAJB4 DNAJC27 DNAJC5B DNASE2 DNASE2B DNM1 DNMBP DOCK11 DOCK3 DOCK4 DOK5 DOK7 DOP1B DPP4 DPYS DPYSL3 DRAM1 DSCAML1 DST DTL DTNA DTYMK DUSP16 DUSP4 DUSP6 DUT DYRK3 DYSF E2F1 E2F7 E2F8 EBF1 EBI3 ECE1 EDA EDARADD EEIG1 EEPD1 EFNA5 EGLN1 EGR1 EGR2 EIF2AK3 EIF4A3 ELANE ELOVL6 ELOVL7 EML6 EMP1 EMP2 ENOX1 ENPP2 ENPP3 ENTPD7 EPAS1 EPB41L1 EPB41L2 EPB41L4A EPB41L5 EPHB1 EPHX2 EPN2 EPS8 EPSTI1 EREG ERN1 ERO1B ERRFI1 ESCO2 ESR2 ETS1 ETV3 ETV7 EVL EXOC7 EXT1 EYA4 EZH2 F11 F13A1 F3 FABP3 FABP4 FABP5 FADS1 FADS2 FAIM FAM110B FAM111B FAM117B FAM13A FAM168A FAM20C FAM3B FAM89A FARP1 FARP2 FBLIM1 FBN1 FBP1 FBXL2 FBXO32 FBXO45 FCAR FCER1A FCER2 FCGBP FCGR1A FCGR2B FCGR3A FCHO1 FCHO2 FCHSD2 FCN1 FDFT1 FDX1 FER FERMT2 FGD2 FGD4 FGD5 FGF10 FGF13 FGF18 FGFBP2 FGFR1 FGL2 FHIP1A FHIP2A FHIT FHL1 FILIP1L FLNB FLT1 FLT3 FLVCR2 FMN1 FMNL2 FN1 FNBP1L FNDC3A FNIP2 FOLR1 FOLR3 FOXK2 FOXO1 FPR2 FRMD4A FRY FSCN1 FSTL3 FTH1 FTL FUCA1 FXR2 FYN G0S2 GAB1 GADD45A GADD45B GADD45G GAL GALM GAN GAPDH GART GAS2L3 GAS7 GATA3 GBE1 GBP1 GBP3 GBP5 GCH1 GCHFR GCLC GCLM GCNT2 GCSAM GDA GDF11 GDF15 GEM GFOD1 GFPT2 GGH GINS2 GIPC1 GIPC2 GJB2 GK GLCCI1 GLDC GLIS3 GLRX GLT1D1 GLUD1 GLUL GM2A GNG11 GNG2 GNG4 GNG7 GNLY GOLIM4 GOLM1 GPA33 GPAT3 GPC4 GPC5 GPC6 GPD1 GPR137B GPR141 GPR183 GPRC5A GPX3 GRAMD1B GRAMD2B GRB10 GRIK5 GRIP2 GRK5 GRN GSN GSTO2 GTF2IRD1 GTSE1 GYS1 GZMA GZMB HAMP HAUS2 HAUS6 HBA1 HBB HBEGF HCK HDAC9 HEATR5B HECTD1 HELB HELLS HERC5 HERPUD1 HES1 HES4 HEXB HEY1 HIP1 HIVEP1 HIVEP2 HJURP HK2 HLA-DMB HLA-DPA1 HLA-DPB1 HLA-DQA1 HLA-DQB1 HLA-DQB2 HLA-DRA HLA-DRB1 HLA-DRB5 HMG20B HMGA1 HMGB2 HMGB3 HMGCS1 HMGN2 HMMR HMOX1 HNF1A HOMER1 HOMER2 HOPX HOXA3 HP HPGDS HRH1 HRK HS3ST2 HS3ST3B1 HSD11B1 HSD3B7 HSF2BP HSH2D HSP90AA1 HSP90B1 HSPA1A HSPA5 HSPB1 HSPD1 HSPG2 HSPH1 HTRA1 HTRA4 HYCC1 ICA1 ICOS ID2 ID3 IDH1 IDO1 IER2 IER3 IER5 IFI27 IFI44L IFIT1 IFIT2 IFIT3 IFITM2 IFITM3 IFNG IFNLR1 IFRD1 IFT122 IGF1R IGF2BP2 IGF2BP3 IGFBP2 IGFBP5 IGFBP6 IGLL5 IGSF6 IHO1 IKZF2 IKZF3 IL10 IL12RB1 IL12RB2 IL15 IL17RB IL18R1 IL1A IL1B IL1R1 IL1R2 IL1RAP IL1RN IL21R IL23A IL24 IL32 IL33R IL6 IL7R INPP5A INPP5F INSIG1 INSR INTS6 IQCN IQGAP3 IRAG2 IRAK2 IRF4 IRF8 ISG15 ITGA6 ITGA7 ITGAD ITGB1BP1 ITGB3 ITGB4 ITGB5 ITGB8 ITK ITLN1 ITM2A ITM2C ITPKB JADE3 JAG1 JAKMIP2 JAML JARID2 JCHAIN JMY JSRP1 JUN KANK1 KAZN KCNA2 KCNAB1 KCNE1 KCNIP1 KCNJ15 KCNJ2 KCNMA1 KCNN4 KCNQ5 KDM2B KEL KHDRBS3 KIAA0319 KIF14 KIF16B KIF18A KIF18B KIF20A KIF21A KIF23 KIF24 KIF26B KIF2C KIF4A KIR2DL4 KLF12 KLHDC8B KLHL14 KLHL15 KLHL25 KLHL29 KLHL6 KLK4 KLRC1 KLRD1 KLRG1 KNL1 KPNA2 KRT17 KRT5 KSR1 KYNU LAIR2 LAMB1 LAPTM4B LARGE1 LBH LDHB LDHC LDLR LDLRAD4 LEF1 LGALS1 LGALS2 LGALS3 LGALS3BP LGMN LGR4 LIF LILRB4 LIMA1 LIMCH1 LINGO2 LMCD1 LMNA LONRF3 LPAR1 LPAR3 LPL LRCH1 LRIG1 LRPAP1 LRRC23 LRRK2 LSAMP LSP1 LTA4H LTB LTC4S LY6E LYPD3 LYVE1 LYZ LZTS1 MACC1 MAD2L1 MAEL MAFB MALT1 MAML3 MANF MAP3K13 MAP3K7CL MAP4K4 MAPRE2 MARCKS MARCKSL1 MAST4 MATK MB21D2 MCC MCEMP1 MCF2L2 MCM7 MCTP2 MDC1 MDK MDM2 ME1 MED12L MEF2C MEIS2 MELK MERTK MET MFHAS1 MGAM MGAT3 MGLL MGST1 MGST3 MIS18BP1 MITF MKI67 MLKL MLLT3 MLPH MME MMP1 MMP10 MMP12 MMP2 MMP7 MMP9 MN1 MND1 MNDA MOB1B MOB3B MOK MORC4 MPC2 MPPE1 MPZL3 MRC1 MREG MRPS33 MRPS6 MS4A1 MS4A4A MS4A5 MSLN MSMO1 MSR1 MT1E MT1F MT1G MT1H MT1M MT1X MT2A MTBP MTO1 MTSS1 MTUS1 MTUS2 MUCL1 MX1 MXD3 MYB MYBL1 MYBL2 MYC MYL6B MYL9 MYLIP MYO18B MYO1D MYO1E MYO6 MYOF MYOM2 NAALAD2 NAF1 NAMPT NARS2 NAV1 NAV2 NCALD NCAM1 NCAM2 NCAPG2 NCAPH NCEH1 NCF1 NCKAP5 NCKAP5L NCS1 NDC80 NDP NDRG1 NDUFS3 NEBL NEDD4L NEDD9 NEFL NEGR1 NEK1 NEK2 NELFCD NELL2 NET1 NETO2 NFAM1 NFATC1 NFATC2 NFE2L3 NFIA NFKB1 NFKBIA NFKBID NHSL1 NID1 NKG7 NKX3-1 NLRP3 NMB NNMT NOA1 NOP10 NOS1AP NOSTRIN NPAS2 NPHP4 NPHS1 NR1H3 NR4A1 NR4A3 NRDE2 NRIP1 NRIP3 NRP1 NRP2 NRXN3 NTM NUF2 NUPR1 NUSAP1 OAS1 OASL OFD1 OPN3 OPRK1 ORAI1 OSBPL10 OSBPL11 OSBPL1A OSBPL3 OSBPL8 OSM OTUD1 P2RX1 P2RX7 P2RY8 P3H2 P4HA1 PADI2 PADI4 PAG1 PAK1 PALD1 PALLD PAM PAPLN PAPOLG PAPSS2 PAQR5 PARP16 PARP8 PAX5 PBK PBX1 PBX4 PC PCBP3 PCDH9 PCED1B PCNA PCOLCE2 PCSK1N PCSK5 PDE3B PDE4D PDE7B PDGFC PDK1 PDK4 PDLIM1 PDLIM4 PEBP1 PEBP4 PELI1 PFAS PFKFB3 PGAP1 PGM1 PGM2L1 PHEX PHGDH PHLDA1 PHLDA2 PHLDA3 PHLDB2 PHTF1 PID1 PIF1 PIK3CG PIK3R2 PIK3R3 PIM2 PIMREG PKD2L1 PKIB PKP2 PLA2G4A PLA2G7 PLAC8 PLAC9 PLAU PLBD1 PLCB1 PLCG2 PLD1 PLD3 PLEK PLEKHA5 PLEKHG1 PLEKHG2 PLEKHO1 PLIN2 PLK1 PLOD2 PLPP1 PLPP3 PLSCR2 PLTP PLXNA2 PLXNC1 PMAIP1 PMP2 PMP22 POLB POLDIP3 POLE2 POLG2 POLQ POLR1F PON2 POSTN PPA1 PPARG PPBP PPIC PPP1R13B PPP1R14C PPP1R16B PPP2R2B PPP2R3A PRAG1 PRC1 PRDM1 PRDX1 PRDX4 PRF1 PRIMPOL PRKAR2B PRKCA PRKCG PRKX PRLR PRMT9 PROC PROCR PRPS2 PRPSAP2 PRR11 PRR16 PRSS21 PRSS3 PRXL2A PSAP PSAT1 PSD3 PSME4 PSTPIP2 PTGDS PTGES PTGR1 PTGS2 PTMS PTP4A3 PTPN13 PTPN22 PTPRM PTPRS PTTG1 PTX3 PUS10 PVALB PVR QRICH2 RAB11FIP1 RAB13 RAB39A RAB3A RAB3IL1 RAB7A RAB7B RAD51 RAD51AP1 RALA RALGPS2 RAMP1 RANBP2 RAP1GAP2 RAPGEF2 RAPGEF5 RAPH1 RASAL2 RASGRP3 RASSF8 RBFOX3 RBP1 RBP4 RCAN2 RDX RECK REEP3 RET RETN RETREG1 RFTN1 RFX2 RGL1 RGMA RGPD1 RGS1 RGS12 RGS13 RGS16 RGS2 RGS20 RGS22 RHCG RHOB RHOC RHOH RIGI RIMS3 RIN2 RIPOR2 RMDN3 RMND1 RNASE1 RNASE2 RNASE6 RND3 RNF122 RNF125 RNF144B RNF150 RNF175 RNF19B RNLS ROCK2 RPS23 RRAD RRAS2 RRM2 RRP12 RSAD2 RSPO3 RTN1 RUBCN RUBCNL RUNDC3B RUNX2 RUNX3 RUVBL2 RYR2 S100A10 S100A11 S100A13 S100A16 S100A8 S100A9 S100B S100P S100Z SAMD12 SAMD3 SAMD4A SARNP SASH1 SAXO1 SCARB1 SCCPDH SCD SCG5 SCGB1A1 SCGB3A1 SCIN SCN8A SDC1 SDC2 SDC4 SDF2L1 SDK1 SDK2 SEC11C SECTM1 SEL1L2 SEL1L3 SELENOP SEMA3C SEMA4A SERPINA1 SERPINB2 SERPINB5 SERPINB9 SERPINE1 SERPINF1 SERPING1 SERPINH1 SESN2 SETBP1 SFMBT1 SFTPA1 SFTPA2 SFTPC SGCD SGIP1 SGK1 SGMS2 SGPP1 SH3BP4 SH3PXD2A SH3PXD2B SH3RF3 SHCBP1 SHOX2 SHROOM3 SIGLEC10 SIK2 SIPA1L3 SKAP1 SLA2 SLAMF1 SLAMF7 SLC10A1 SLC12A2 SLC12A8 SLC16A1 SLC16A10 SLC16A6 SLC19A2 SLC19A3 SLC1A2 SLC1A3 SLC20A1 SLC22A23 SLC25A18 SLC25A37 SLC25A44 SLC27A4 SLC2A1 SLC2A3 SLC2A5 SLC31A1 SLC38A1 SLC41A2 SLC47A1 SLC48A1 SLC71A2 SLC7A11 SLC7A8 SLC8A1 SLC8A2 SLC9A1 SLC9A7 SLCO5A1 SMAD3 SMC2 SMOX SMPD3 SMPDL3A SMPDL3B SNAI1 SNAP23 SNAPC1 SNED1 SNRNP25 SNTB1 SNTG2 SNX10 SNX2 SNX9 SOD2 SORBS1 SORT1 SOX4 SOX5 SPACA6 SPARC SPATS2L SPC24 SPC25 SPDYA SPECC1 SPINDOC SPOCD1 SPOCK1 SPOCK2 SPON2 SPP1 SPRED1 SPRY1 SPSB1 SPSB2 SPTBN1 SPTBN4 SPTLC3 SQSTM1 SRGAP1 SRGAP2B SRSF12 SSBP2 SSBP3 ST3GAL6 ST6GAL1 ST6GALNAC3 ST8SIA4 STAC STARD13 STAT4 STEAP1 STK38L STMN1 STOM STON1 STON2 STRBP STX3 STXBP2 SUGCT SULF2 SULT1C2 SV2B SVIL SYAP1 SYCP2L SYN3 SYNE2 SYNGR1 SYNJ2 SYNPO2 SYTL2 SYTL3 TACSTD2 TAF1A TAF4B TANC2 TATDN1 TBC1D2 TBC1D4 TBC1D8 TBC1D9 TBCEL TBX20 TC2N TCEAL9 TCF19 TCF4 TCF7L2 TCHH TCL1A TCOF1 TCTN3 TDO2 TDRD3 TDRD6 TEC TENM4 TENT4B TENT5A TENT5C TESK2 TEX14 TFCP2L1 TFDP2 TFF2 TFPI TFRC TGFB2 TGFBI TGM2 THADA THBD THBS1 THEMIS THRB TIAM1 TIGIT TIMP1 TIMP3 TINAGL1 TJP1 TJP2 TK1 TKTL1 TLE1 TLR4 TMC5 TMEM106C TMEM131L TMEM176A TMEM176B TMEM184C TMEM232 TMEM51 TMEM52B TMSB4X TMT1B TMTC2 TMX4 TNC TNF TNFAIP6 TNFRSF10B TNFRSF10D TNFRSF11A TNFRSF18 TNFRSF21 TNFRSF8 TNFRSF9 TNFSF10 TNFSF14 TNFSF8 TNIK TNIP3 TNNI2 TNNT1 TNS3 TOB1 TOMM40 TOP2A TOX2 TP63 TPD52 TPD52L1 TPM2 TPPP3 TPST1 TPX2 TRAF1 TRAF3IP3 TREM1 TREM2 TRERF1 TRHDE TRIB3 TRIM36 TRIM69 TRIM72 TROAP TSC22D1 TSGA10 TSHZ2 TSNAXIP1 TSPAN15 TSPAN4 TSPAN5 TSPO TSPYL2 TTC28 TTC39B TTYH2 TUBA1A TUBB TULP2 TVP23A TXK TXLNB TXN TXNDC11 TXNDC16 TXNDC5 TYMS UAP1 UBASH3B UBE2C UBE2T UBTD2 UCHL1 UCK2 UGCG UHRF2 USP13 USP2 USP36 USP37 USP53 USP54 USP6NL USPL1 UST UTP6 UVRAG VAMP5 VAT1 VAV2 VAX2 VCAN VCL VDR VGLL3 VIL1 VIM VIPR2 VSIG4 VSNL1 WDFY4 WDR59 WDR74 WIPI2 WNT5B WWOX XCL1 XCL2 XYLT1 YBX1 YES1 YWHAH ZBTB16 ZBTB2 ZBTB44 ZBTB46 ZBTB7C ZC3H12C ZC3H3 ZC3HAV1 ZEB1 ZFAND2A ZFAT ZFX ZFY ZFYVE16 ZNF10 ZNF331 ZNF460 ZNF608 ZNF704 ZNF804A ZNF891 ZNRF1 ZSCAN31 ZSCAN9 ZWINT
